Paper: PMC10185776
Gene lists read by software from the paper's tables and supplementary files (Rummagene). Names were converted to human gene symbols, whatever the organism studied; row order is not kept.

Column: Table2.XLSX-1237_targets_of_enteritis-Gene_Symbol
Caption: Click here for additional data file
Genes (1162): AARS1, ABAT, ABCA4, ABCB1, ABCC8, ABCD1, ABCG2, ACE, ACHE, ACOT6, ACP1, ACTA1, ACTB, ACTC1, ACTG1, ACTG2, ACTR2, ADAR, ADCY10, ADCYAP1, ADGRE3, ADIPOQ, ADORA2B, ADRA2A, ADRB2, ADRB3, AEBP2, AGK, AGT, AHI1, AIFM1, AIPL1, AKT1, AKT2, AKT3, ALB, ALMS1, ALOX5, ALPI, ALPP, AMN1, ANKRD11, ANPEP, AOC1, AP2M1, AP5B1, APC2, APCS, APLN, APOA1, APOA2, APOB, APOE, APOH, APP, AQP1, AQP4, AR, ARG1, ARHGEF3, ARID1A, ARL13B, ARL2, ARL3, ARL6, ARMC9, ARTN, ARVCF, ARX, ASB6, ASCL1, ATAT1, ATG16L1, ATG2A, ATP7A, ATRX, AXIN2, B2M, B9D1, BAAT, BACE1, BACE2, BAX, BBIP1, BBS1, BBS2, BBS4, BBS5, BBS7, BBS9, BCHE, BCL2, BCL3, BCL6, BCOR, BDNF, BGLAP, BIRC5, BLVRB, BMP2, BMP4, BRCA1, BRCA2, BRIP1, BRMS1, BTK, BUB1, C11orf68, C17orf107, C3, CABIN1, CACNA1B, CALB1, CALB2, CALCA, CAPN2, CARD6, CARD9, CARTPT, CASP1, CASP3, CASP4, CASP6, CASP8, CAT, CBFA2T2, CBS, CBY1, CC2D2A, CCDC28B, CCDC85B, CCK, CCL11, CCL17, CCL2, CCL3, CCL4, CCL5, CCN2, CCNB1, CCND1, CCND2, CCR3, CCR5, CCR6, CCR9, CCT2, CCT3, CCT5, CCT6A, CCT6B, CCT7, CD14, CD19, CD248, CD34, CD36, CD4, CD40, CD40LG, CD44, CD46, CD55, CD59, CD63, CD79A, CD79B, CD81, CD83, CD8A, CDC25C, CDH1, CDH17, CDHR1, CDK1, CDK2, CDK4, CDK6, CDKN1A, CDKN1B, CDKN2A, CDKN3, CDX2, CEACAM6, CELSR3, CEMIP2, CEP104, CEP120, CEP290, CEP41, CEP43, CES1, CETP, CFAP410, CFH, CFHR1, CFHR3, CFHR4, CFHR5, CFTR, CHAT, CHD7, CHGA, CHI3L1, CHL1, CHRM1, CIITA, CISH, CLEC4M, CLEC7A, CLMP, CLXN, CNGB3, CNR1, CNTNAP1, COL1A1, COL2A1, COL3A1, COL4A5, COL6A3, COMT, COPA, COPS8, CP, CPLANE1, CPSF3, CR2, CRAT, CRB1, CREB1, CREBBP, CRH, CRP, CRX, CRYAA, CSF1, CSF2, CSF3, CSF3R, CSN1S1, CSPP1, CTDP1, CTLA4, CTNNAL1, CTNNB1, CTSD, CTSL, CTSW, CXCL1, CXCL2, CXCL8, CXCR3, CXCR4, CXCR6, CYP1A2, CYP1B1, CYP2C19, CYP3A4, CYP3A5, CYP4F2, CYP51A1, DAB1, DBF4B, DBH, DCAF8, DCTN2, DDX1, DDX11, DDX59, DEFA5, DEFA6, DEFB1, DEFB126, DEFB4A, DENND3, DES, DGKE, DHCR7, DHFR, DHX15, DIABLO, DIAPH3, DLG5, DMD, DNM1, DNM2, DNM3, DNMT3B, DOK6, DPF2, DPF3, DPM1, DRAP1, DRP2, DSCAM, DUOX2, DXO, DYRK1A, E2F1, ECE1, EDN1, EDN2, EDN3, EDNRA, EDNRB, EFEMP2, EGF, EGFR, EGR2, EHBP1L1, EIF1AD, ELANE, ELAVL3, ELAVL4, ELOVL6, ENO2, ENPP1, EP300, EPCAM, EPO, EPS8, EPX, ERBB2, ERBB3, ERCC2, ERCC3, ERCC4, ESCO2, ESR1, ESR2, ESRRB, EXOSC3, F11R, F2, FAAH, FABP2, FABP7, FAH, FAM117A, FAM162B, FANCA, FANCB, FANCC, FANCD2, FANCE, FANCF, FANCG, FANCI, FANCL, FANCM, FARSB, FAS, FASLG, FASN, FAU, FBN1, FBXO11, FCGR2A, FCGR3A, FCN2, FEN1, FGF2, FGF7, FGFR3, FIG4, FLNA, FMNL2, FN1, FNBP1, FOS, FOXC1, FOXC2, FOXD3, FOXF1, FOXK1, FOXK2, FOXO1, FOXO3, FOXP3, FPR1, FRMD8, FSHR, FTL, FUT2, GABBR1, GAD1, GAL, GAP43, GAPDH, GARS1, GAST, GATA1, GATA3, GCG, GCK, GCN1, GDAP1, GDF6, GDNF, GFAP, GFRA1, GFRA2, GFRA4, GGT1, GH1, GHR, GHRL, GIGYF2, GIP, GJB1, GLI1, GLI2, GLI3, GLP2R, GLUD1, GLUL, GNAS, GNG2, GNG5, GNG7, GP1BB, GPD2, GPHN, GPT, GPX1, GRB2, GRIA1, GRIA2, GRIA3, GRIA4, GRIK1, GRIK2, GRIN1, GRIN2B, GRM6, GRP, GSN, GSR, GSTM1, GTSE1, GUCY2D, GUSB, GYPC, GZMB, H2AC18, HAND1, HAND2, HCRT, HECW2, HEPH, HGF, HIF1A, HIRA, HLA-A, HLA-B, HLA-DQB1, HLA-DRB1, HLX, HMGA1, HMGB1, HMOX1, HMOX2, HNF1A, HNF1B, HNF4A, HOXA13, HOXA9, HOXB3, HOXB5, HP, HRAS, HRH2, HSP90AA1, HSPA2, HSPA4, HSPB1, HSPD1, HTR1A, HTR3A, HTR4, HTRA1, HTT, HYCC1, HYLS1, IAPP, ICAM1, ICOS, ICOSLG, IER5L, IFIH1, IFNA1, IFNA2, IFNG, IFNGR1, IFT140, IFT38, IGF1, IGF1R, IGF2, IGF2BP2, IGF2R, IGFBP1, IGFBP3, IGH, IGHMBP2, IGLON5, IHH, IK, IKBKB, IL10, IL10RA, IL12B, IL12RB2, IL13, IL17A, IL17F, IL18, IL18BP, IL18RAP, IL1A, IL1B, IL1R1, IL1RAPL2, IL1RN, IL2, IL22, IL23A, IL23R, IL26, IL2RA, IL2RB, IL3, IL33, IL33R, IL4, IL5, IL6, IL6R, IL9, IMPDH1, INPP5D, INPP5E, INS, INSR, IPO5, IQCB1, IRF1, IRF3, IRF5, IRF8, IRF9, IRGM, IRS1, IRS2, ISG20L2, ITGA4, ITGAX, ITGB1, ITGB2, ITGB7, ITPKC, JAK1, JAK2, JMJD1C, JUN, KANK2, KAT5, KATNIP, KCNJ11, KCNJ13, KCNMA1, KCNN3, KDR, KHSRP, KIAA0586, KIF26A, KIFBP, KIT, KITLG, KLC2, KLHL7, KLK3, KNG1, KPNA6, KPNB1, KRAS, KRT12, KRT20, KRT27, KRT3, KRT7, KRT71, KRT74, L1CAM, LACC1, LACTB, LAMA2, LBR, LCA5, LCAT, LCN1, LCN2, LCT, LEP, LGALS3, LIPC, LIPH, LITAF, LMNA, LMOD1, LOC124902694, LPAR1, LPAR6, LRAT, LRBA, LRP1, LRP8, LRRK2, LRSAM1, LRWD1, LTA, LTBP3, LTF, LY6E, M6PR, MAD2L2, MADCAM1, MAP2K1, MAP3K11, MAP3K20, MAPK1, MAPK10, MAPK8IP1, MAPT, MAT2A, MB, MBL2, MBLAC1, MBP, MBTPS2, MCFD2, MCM3AP, MECP2, MEFV, MEIS3, MEN1, METRNL, MFN2, MFSD2A, MGAM, MID1, MIF, MIP, MITF, MKKS, MKS1, MLN, MLNR, MLPH, MMACHC, MME, MMP1, MMP2, MMP3, MMP9, MNX1, MORC2, MPEG1, MPLKIP, MPO, MPZ, MRPL11, MSH6, MSX1, MT-ATP6, MT-CO1, MT-CO3, MT-CYB, MT-ND1, MT-ND2, MT-ND3, MT-ND4, MT-ND4L, MT-ND5, MT-ND6, MTHFR, MTMR4, MTNR1B, MTOR, MTREX, MUC1, MUC2, MUS81, MVB12A, MYC, MYCN, MYD88, MYH11, MYLK, MYO18A, MYO18B, MYO1C, MYO1H, MYO5B, MYO9B, NAA10, NAALADL1, NACC1, NANOG, NBL1, NCAM1, NCLN, NDE1, NDRG1, NDRG2, NDRG4, NEB, NEFH, NEFL, NEFM, NEK2, NES, NEUROD1, NEUROG3, NFE2L2, NFKB1, NFKB2, NFKBIA, NGF, NGFR, NHERF4, NINJ2, NKX2-1, NKX2-3, NLGN1, NLRP3, NLRP6, NMNAT1, NMNAT2, NMU, NOD1, NOD2, NOG, NOS1, NOS2, NOS3, NOTCH1, NPHP1, NPL, NPPB, NPY, NR1H2, NR1H4, NR2E3, NR3C1, NR3C2, NR5A1, NRG1, NRG2, NRG3, NRSN1, NRTN, NRXN1, NSD1, NT5E, NTF3, NTMT1, NTRK1, NTRK2, NTRK3, NTS, NUP107, NUP35, NUP58, NUP98, ODC1, OMP, OPRD1, ORC1, ORC6, OTC, OTX2, OXCT1, OXT, OXTR, P2RY1, P2RY4, PALB2, PARD6B, PARP1, PAX3, PAX4, PAX6, PCDHA9, PCNX3, PCSK1, PCYT1A, PDE6A, PDE6B, PDGFRA, PDGFRB, PDHA2, PDP1, PDX1, PECAM1, PECR, PF4, PGAP2, PGAP3, PGPEP1, PHACTR4, PHOX2A, PHOX2B, PIBF1, PIEZO1, PIEZO2, PIGL, PIGN, PIGO, PIGV, PIGW, PIGY, PIK3C2A, PIK3CA, PIK3R1, PITX2, PLA2G1B, PLA2G4A, PLG, PML, PMP22, PNLIP, PNMA2, POLA1, POLA2, POLG, POLR2D, POLR2F, POLR2G, POMC, PPARG, PPIA, PPM1L, PPP1CA, PPP1R3A, PPP1R9B, PRC1, PRG2, PRKCA, PRKCB, PRKCQ, PRKG1, PRL, PRMT7, PRNP, PROK1, PROKR1, PROKR2, PROM1, PRPF8, PRRX2, PRX, PSMC4, PSPN, PTCH1, PTEN, PTGS1, PTGS2, PTK2, PTPN1, PTPN2, PTPN22, PYY, QSOX1, QTMAN, RAB1B, RAD18, RAD21, RAD51, RAD51C, RASGEF1A, RB1, RBP4, RD3, RDH12, RELA, RELN, REN, RET, RETN, RFWD3, RGS6, RGS9, RHOA, RIF1, RIGI, RIPK2, RLIG1, RNASE3, RNASEH2C, RNF186, RP2, RPE65, RPGRIP1, RPGRIP1L, RPL11, RPS27A, RREB1, RTRAF, RUNX1, RUNX2, S100A12, S100A8, S100A9, S100B, SALL4, SART1, SCARB1, SCG2, SCN10A, SCN11A, SCN9A, SCO2, SCT, SCYL1, SEC24C, SELE, SELENBP1, SELL, SELP, SEMA3A, SEMA3B, SEMA3C, SEMA3D, SEMA6A, SEPTIN9, SERPINA1, SERPINA3, SERPINE1, SETBP1, SETD2, SF3B2, SF3B4, SF3B6, SGCA, SGO1, SGPL1, SH2B1, SH3TC2, SHBG, SHC1, SHH, SHPK, SI, SIGLEC8, SIRT1, SIRT2, SKIC2, SKIC3, SKIC8, SKIL, SLC11A1, SLC15A1, SLC17A5, SLC18A3, SLC19A1, SLC1A1, SLC1A6, SLC22A4, SLC22A5, SLC25A4, SLC26A1, SLC2A1, SLC2A2, SLC2A4, SLC30A8, SLC35H1, SLC3A2, SLC5A1, SLC6A8, SLC7A11, SLC8A1, SLC9A8, SLIT2, SLX4, SMAD2, SMAD3, SMAD4, SMAD7, SMARCAD1, SMARCE1, SMN2, SMO, SNAI2, SNAP25, SNCA, SNIP1, SNX32, SOAT1, SOAT2, SOCS3, SOCS5, SOD1, SOD2, SOX10, SOX2, SOX8, SOX9, SP140, SPARC, SPATA7, SPECC1L, SPINK1, SPINT2, SPTLC1, SREBF1, SST, STAT1, STAT2, STAT3, STAT4, STK11, STK3, STK4, STMN1, STX3, STXBP2, SUFU, SUV39H1, SYCP2, SYK, SYP, SYVN1, TAC1, TACR1, TACR2, TAF15, TAT, TBATA, TBC1D20, TBC1D4, TBK1, TBX1, TBX21, TCF3, TCF4, TCF7L2, TCOF1, TCP1, TCTN1, TCTN2, TECR, TERT, TEX15, TF, TFRC, TG, TGFB1, TGFB2, TGFB3, TGFBR1, TGFBR2, TGIF1, TH, THBD, TIMP1, TJP1, TJP2, TKT, TLR1, TLR2, TLR3, TLR4, TLR5, TLR6, TLR8, TLR9, TLX2, TMEM100, TMEM138, TMEM216, TMEM231, TMEM237, TMEM67, TMEM92, TNF, TNFRSF13B, TNFRSF13C, TNFRSF1A, TNFRSF1B, TNFSF11, TNFSF15, TOMM40, TONSL, TOR1A, TP53, TPI1, TPMT, TRIM21, TRNT1, TRPV4, TSGA10IP, TSLP, TTC3, TTC7A, TTC7B, TTC8, TTF2, TTR, TUBA1B, TULP1, TYK2, TYMP, TYR, U2AF1, UBE2D1, UBE2T, UBE2V2, UBE4A, UCHL1, UFD1, UGT1A1, UGT1A10, UNC93B1, UPF1, USP16, USP45, USP8, VAC14, VAMP3, VASH1, VCAM1, VDAC1, VDR, VEGFA, VEGFC, VIM, VIP, VLDLR, VWF, WARS1, WASHC2C, WEE1, WFS1, WNT1, XPO4, XRCC2, XYLT2, YIF1A, ZBTB11, ZCCHC8, ZDHHC24, ZEB1, ZEB2, ZFPL1, ZFYVE26, ZIC1, ZNF423, ZNF454, ZNF609, ZNRD2, ZYX

Column: Table1.XLSX-269_targets_of_MCE-Gene_Name
Caption: Click here for additional data file
Genes (267): ABL1, ABO, ACADM, ACP3, ADAM17, ADAM33, ADH1C, ADH5, ADK, AGXT, AK1, AKR1B1, AKR1C1, AKR1C2, AKR1C3, AKT1, ALB, AMD1, AMY2A, ANG, ANXA5, APAF1, APOA2, APRT, AR, ARG1, ARL5A, ATIC, AZGP1, BACE1, BCAT2, BCHE, BHMT, BIRC7, BLVRB, BMP2, BST1, BTK, CA2, CASP1, CASP3, CBS, CCL5, CCNA2, CD1A, CD209, CDA, CDK2, CDK6, CES1, CFD, CHEK1, CHIT1, CLK1, CMA1, CRABP2, CTNNA1, CTSF, CTSG, CTSK, CTSS, CYP19A1, CYP2C8, CYP2C9, DAPK1, DCK, DCPS, DDX39B, DHFR, DHODH, DOT1L, DPEP1, DPP4, DTYMK, DUSP6, DUT, EEA1, EGFR, EIF4E, ELANE, EPHB4, EPHX2, ERBB4, ESR1, ESR2, ESRRA, ESRRG, F10, F11, F2, F7, FABP3, FABP4, FABP6, FABP7, FDPS, FECH, FGFR1, FGG, FKBP1A, FKBP1B, FKBP3, FOLH1, G6PD, GART, GBA1, GC, GLO1, GM2A, GMPR, GMPR2, GSK3B, GSR, GSTA1, GSTA3, GSTM1, GSTM2, GSTP1, GSTT2B, GSTZ1, HADH, HCK, HDAC8, HINT1, HMGCR, HNF4G, HNMT, HPRT1, HRAS, HSD11B1, HSD17B1, HSP90AA1, HSPA8, IGF1, IGF1R, IL2, IMPDH2, INSR, ISG20, ITK, ITPKA, IVD, JAK2, JAK3, KAT2B, KDR, KIF11, KIT, KYAT1, LCK, LCN2, LTA4H, MAN1B1, MAOB, MAP2K1, MAPK1, MAPK10, MAPK14, MAPK8, MAPKAPK2, MET, MIF, MME, MMP12, MMP13, MMP2, MMP3, MMP8, MMP9, MTAP, MTHFD1, NMNAT1, NMNAT3, NOS2, NOS3, NQO2, NR1H2, NR1H3, NR1H4, NR1I2, NR3C1, NR3C2, NT5M, OAT, OTC, PADI4, PAH, PAPSS1, PCK1, PDE3B, PDE4B, PDE4D, PDE5A, PDK2, PDPK1, PGF, PGR, PIK3CG, PIM1, PLA2G2A, PLG, PNMT, PPARA, PPARD, PPARG, PPIA, PPP1CC, PPP5C, PRDX2, PRKACA, PRKCQ, PROCR, PTK2, PTPN1, PTPN11, PYGL, RAB5A, RAC1, RAP2A, RARA, RARB, RARG, RBP4, REN, RFK, RNASE2, RNASE3, RND3, RORA, RXRA, RXRB, S100A9, SDS, SEC14L2, SERPINA1, SETD7, SHBG, SOD2, SORD, SPR, SRC, STAT1, STS, SULT1A1, SULT1E1, SULT2A1, SULT2B1, TAP1, TEK, TGFB2, TGFBR1, TGM3, THRA, THRB, TK1, TPI1, TRAPPC3, TRDMT1, TTPA, TTR, TYMS, UAP1, UCK2, VDR, XIAP, YARS1, ZAP70

Column: fphys-14-1175227.nxml--Name
Caption: HRas proto-oncogene, GTPase (HRAS), Janus kinase 2 (JAK2), and AKT serine/threonine kinase 1 (AKT1) (**Table 2**)  Top five target information of the PPI networkHSP90AA1MAPK1HRASJAK2AKT1
Genes (5): AKT1, HRAS, HSP90AA1, JAK2, MAPK1

Column: Table3.XLSX-70_targets_of_MCE_and_enteritis-Gene
Caption: Click here for additional data file
Genes (70): AKT1, ALB, APOA2, AR, ARG1, BACE1, BCHE, BLVRB, BMP2, BTK, CASP1, CASP3, CBS, CCL5, CDK2, CDK6, CES1, DHFR, EGFR, ELANE, ESR1, F2, FABP7, GSR, GSTM1, HRAS, HSP90AA1, IGF1, IGF1R, IL2, INSR, JAK2, KDR, KIT, LCN2, MAP2K1, MAPK1, MAPK10, MIF, MME, MMP2, MMP3, MMP9, NMNAT1, NOS2, NOS3, NR1H2, NR1H4, NR3C1, NR3C2, OTC, PLG, PPARG, PPIA, PRKCQ, PTK2, PTPN1, RBP4, REN, RNASE3, S100A9, SERPINA1, SHBG, SOD2, STAT1, TGFB2, TGFBR1, TPI1, TTR, VDR
